Paper: PMC12436147 (part 1 of 3)
Gene lists read by software from the paper's tables and supplementary files (Rummagene). Names were converted to human gene symbols, whatever the organism studied; row order is not kept.

Column: 41380_2025_3032_MOESM1_ESM.xlsx-ST1-Supplementary_Table1_Immune_response-related_proteins_included_in_the_Olink_Explore_3072_Inflammation_panels_I_II
Genes (684): TREML1, LRRN1, FCRL3, DNAJB6, CD200R1, TIMP3, MCEMP1, HSPA1A, NCLN, ADAM23, IKBKG, LGALS9, ADAMTS1, DNAJA2, CCL24, PTRHD1, CASP9, DDI2, CD40, DIPK2B, ITIH4, NCK2, CLEC4D, ST8SIA1, MMP1, F13B, ITGA6, CA8, METAP1D, BID, FSTL3, RICTOR, ALPI, SMOC2, CD276, CD79B, CCL20, CKMT1B, AMY1A, TLR3, MDH1, CPOX, SPINT2, FUOM, LTA, ACYP1, COL5A1, EPO, C8B, SIRT1, GZMA, GPI, CFI, HRG, ADD1, CRKL, BTN2A1, NPHS2, FOLH1, IL13, CEACAM21, INHBB, IL20RB, TNFRSF13B, TPSG1, IL18, MKI67, CST7, CCL3, SERPINF2, SCRIB, SHH, EPHA4, CCN2, IL3RA, CD5L, C1orf56, FGF2, TRIM5, IL21R, ARNT, IFNGR1, IL22RA1, CD3G, BMP10, MFAP4, SSBP1, CCL4, TNFSF12, ERBB3, LATS1, SIGLEC1, MMP10, SUSD5, IL1B, APPL2, ACTN4, TBCA, CD160, ARTN, CCL28, CD83, SCG3, ACHE, ZBP1, ADA, ANKMY2, FCRL6, AMBN, IL17F, NRTN, DENR, RNASE4, SERPINI1, EVI5, FIS1, STX5, REPS1, NAGA, TSPYL1, JAM3, LAT, NCR1, ACP1, SFRP4, C1QL2, BAG4, NECTIN1, LAMA4, EIF4E, IL18R1, PRSS8, SOD3, TPSAB1, MERTK, SERPING1, CTSC, NFATC3, IL5RA, IL6, TNFRSF14, UBE2Z, NT5C3A, CACYBP, C1QA, TERF1, TBC1D5, CFP, CXCL8, VEGFA, GLOD4, TF, SIRPB1, HEXIM1, TP53BP1, FCN1, MEPE, CRLF1, TNFSF10, YY1, TGFA, GIPR, BNIP3L, BABAM1, ADH1B, LGALS3BP, CST1, CNTNAP2, GAD2, F2R, IRAK1, NEXN, XIAP, LY9, SULT2A1, B4GALT1, IL7, EPHA1, SERPINA5, NRGN, SNX15, KLKB1, WFIKKN2, FCAR, TRIM21, CXCL17, AGRN, FST, CCL26, ARHGEF12, TNFRSF13C, CCL25, IGFL4, DBNL, LAIR1, EDAR, VAMP8, CFB, GAPDH, DECR1, TOP2B, PTPRM, CD4, DAPK2, GLI2, IL20RA, IL17C, MYOM3, NHLRC3, HPCAL1, SLAMF1, CXCL1, NELL2, SRPK2, DAND5, SMPD3, GMPR2, IL17D, APOE, IL31, AKR7L, ISM1, SERPINC1, CFD, GALNT3, MXRA8, TPT1, FN1, ADAMTS4, ENPP7, NFAT5, FGF12, BTD, FGF16, AGT, B2M, IL10RA, SLC39A5, F2, TNFAIP8, SCGN, STAT2, ZNF174, CHRDL1, IL12RB1, LILRB4, DNAJB2, BACH1, CLEC4C, CDON, HLA-DRA, CKAP4, SERPINA7, FLT3LG, ESR1, RABGAP1L, HMCN2, RNASE1, RPA2, DAPP1, CEMIP2, THSD1, SYAP1, CR1, COLEC12, IRAK4, CDSN, DGKA, ALDH3A1, LYVE1, ITGA11, PTPN6, IFNG, SPINK4, SCRN1, CD226, NPPC, PTP4A3, GP5, MILR1, SLITRK1, CLEC12A, MATN2, TP53I3, CD40LG, UNC5D, NBN, CKMT1A, CD48, IL2RB, CCL21, F11, SERPINA4, CRIM1, CRHBP, LRG1, IL11, SUMF1, IL10, TPP1, MARS1, FGFR4, C3, CLSTN2, RLN2, RALB, ST13, TNFRSF17, SEMA6C, AMY1C, TNFRSF11A, LAMP3, AMN, EPCAM, CTBS, PRR5, CXADR, FGF5, IL1R2, CSH1, ICA1, CSF3R, IDO1, TGFBR1, PSMG3, KRT19, SDK2, TRAF3, MOCS2, VASP, MLN, TTR, BCR, RNASE6, TNFRSF4, HDAC8, STX7, SERPIND1, EDNRB, PRR4, CXCL6, F12, GHR, MBL2, C1RL, IDS, DGKZ, NAGPA, CEP164, SHBG, ANGPTL2, ERP29, NME1, BCL2L15, IL17RB, QSOX1, RABEP1, ADGRD1, EIF5A, SPRED2, ADIPOQ, HLA-E, DEFB103A, ASGR2, IL20, LSP1, ERMAP, ANXA11, ADAM12, COL9A1, SERPINA3, GBP2, FABP1, MVK, CCNE1, EP300, IL5, GLA, NHERF1, CD6, RNF31, ITIH1, GLRX5, CCL23, LAP3, HIF1A, KLRF1, HS6ST2, FOXJ3, TREM2, CLEC4G, APOF, MICB, SAA4, IL1A, C1R, MICA, PTH1R, CLEC7A, IL31RA, CCL11, AFAP1, SELL, CD22, KYNU, ITGA2, IL33, MPIG6B, IL36A, SERPINB8, SPINK2, LGMN, SIGLEC10, SELENOP, LZTFL1, CD58, NME3, CCL17, GAL, SHMT1, LIFR, APOA2, AMOT, PRKCQ, FGL1, DBH, CD72, FGF19, CFHR5, RELB, SPART, TLR1, ATP5IF1, DCTD, CD36, CD244, LHPP, DNER, C6orf58, ENAH, RBPMS, ENPP5, ITGAL, PSTPIP2, PRKG1, GNPDA2, IL36R, MZB1, SPRY2, CXCL10, PROS1, TRAF2, CLEC4A, CLIP2, RGS8, CRISP3, ACE, INSR, TPD52L2, GSR, CELSR2, MGMT, MRPS16, TCN1, ANGPT1, CCL22, CSF2RB, REG4, IL1RN, DAAM1, TNFRSF11B, WAS, SLAMF7, VNN1, RAP1A, KLRD1, HGFAC, CXCL14, CRELD2, ABO, RIDA, BSG, WASL, PROK1, TFF2, IL4R, CCL13, IL4, HSD11B1, EGF, FXYD5, PSIP1, ADGRE2, LTBR, MAPK9, C1S, C9, FCRL2, JCHAIN, CD7, BMPER, KDM3A, CD300A, DAG1, BLNK, APOB, SNCA, VEGFB, VTI1A, IFNLR1, CAT, ESM1, CGB8, AMY1B, GZMB, IL12B, IL10RB, CD84, MANF, NFATC1, CXCL12, CD70, AOC1, AXIN1, HCLS1, DNPH1, PTX3, WNT9A, APOL1, SAMD9L, TNF, CLEC3B, FGF20, HGF, ACRV1, GOPC, KLK7, MAP2K6, DDX4, IL16, AKAP12, IL2, TSC1, BTN3A2, TLR4, FOXO1, LY6D, CGB5, SCGB3A1, IL32, VEGFD, ATRN, GSN, IL15, IL24, VASH1, FKBP1B, CPA4, CGB3, C7, AFM, CPB2, CSNK1D, IL36G, CSF1, DEFB103B, C1QTNF5, CEBPA, SKAP2, APOD, FGF6, PRSS22, SCGB1A1, ANXA1, UBXN1, LCAT, SMPDL3A, IL17A, GCHFR, TXN, MYO9B, TGOLN2, TANK, ITM2A, S100A13, SERPINA1, CD200, EIF4G1, UROD, RAB6A, RNF168, TYRP1, IL12RB2, CSF3, ICAM4, F10, PSPN, MST1, RAB37, TNFSF11, SCGB3A2, CHAD, LY75, C1QTNF9, APOA4, DPP10, CRELD1, FGA, FASLG, BANK1, EGLN1, PZP, BCHE, NEDD9, GIT1, CTSE, YTHDF3, CFHR4, C5, TIPE2, NPHS1, DDX39A, FGF3, SH2D1A, BCL2L11, LGALS4, CLU, CCL7, SIT1, NCF2, AGER, APCS, SERPINA6, MRC1, CTSO, IL15RA, NDUFA5, MEGF10, LMOD1, NEDD4L, CXCL9, GIMAP7, CXCL3, MGLL, CTRC, SEMA3G, CFHR2, TGFB1, ARHGAP45, CFH, ANGPTL4, ROBO1, JUN, PSMG4, NFASC, YWHAQ, AHSG, CASP2, A1BG, SELPLG, DTD1, KLRB1, SERPINF1, SPON1, GC, APOC1, AGRP, TNFSF13, LTO1, CSF1R, PTPN9, PTGES2, APOA1, FABP9, ITGB6, GMPR, DFFA, ECM1, LPA, STX8, MTDH, LRIG3, DBN1, HEG1

Column: 41380_2025_3032_MOESM1_ESM.xlsx-ST1-Unnamed_4
Genes (684): SELL, TSPYL1, IL17A, TIMP3, CELSR2, DGKZ, BID, CPA4, ITIH1, FKBP1B, LAMA4, CRHBP, BCL2L11, IFNGR1, SCGB3A2, PRKCQ, PTGES2, CSF2RB, GPI, CPOX, GIMAP7, PTPRM, MST1, TANK, IL5, MBL2, GIPR, SHMT1, PRKAB1, KYNU, CD22, DBN1, C1QL2, TGFA, IL2RB, CXCL17, KLRD1, DEFB103A, CXCL3, CLIP2, EPHA1, SPINK2, NBN, VEGFD, IL17F, MGLL, EPCAM, NME3, LAP3, CKMT1A, KDM3A, SERPINA5, IL31, MARS1, CD40, GSR, RAB37, MLN, SLC39A5, NRTN, QSOX1, ADH1B, LY75, CRISP3, ADGRD1, YTHDF3, UBXN1, IL4R, IL15RA, ICA1, BACH1, NEXN, IL13, DPP10, ITIH4, COL5A1, TGOLN2, TREM2, CXCL12, NHERF1, APOE, CEBPA, RALB, PRSS8, SH2D1A, CACYBP, GNPDA2, TPSAB1, LGALS9, ERMAP, WNT9A, IL2, ITGAL, ENPP5, C1QTNF9, AKR7L, HGF, CRIM1, LATS1, FASLG, NEDD9, EGF, SMPD3, JAM3, DAPK2, KLK7, DAND5, MMP10, ATRN, BNIP3L, FXYD5, LGMN, MEPE, TPSG1, CGB8, SPART, FCAR, CCL21, FCRL2, CCL20, RBPMS, DBNL, NFATC3, GAPDH, IDO1, LPA, MOCS2, EPHA4, SERPINC1, CGB5, RICTOR, ERBB3, ISM1, CCN2, ST8SIA1, SAA4, NFAT5, APOB, TRAF2, PROS1, BABAM1, CCL13, LGALS4, MXRA8, CLEC4C, INSR, CFHR2, RAB6A, GZMA, CDSN, CASP9, GLA, MDH1, CD72, NPHS2, VEGFB, CXADR, SOD3, SLAMF7, WFIKKN2, PTH1R, MAPK9, TFF2, IL10RB, FCRL6, LAMP3, GBP2, GMPR, AMBN, ALPI, PSIP1, LIFR, INHBB, CCL3, IRAK4, METAP1D, SHH, TNFRSF11B, APPL2, BLNK, TREML1, APOL1, AXIN1, TNFSF10, TP53BP1, F2R, NME1, C1R, IL18R1, LYVE1, HGFAC, BCHE, SUSD5, MKI67, IL17C, TNFRSF11A, ARHGEF12, DDI2, RABGAP1L, CCL17, A1BG, IL1A, CHAD, MRC1, CCL24, LRIG3, GIT1, TNFRSF13C, VASH1, NECTIN1, RAP1A, LY9, YY1, NPHS1, SCRN1, NELL2, SUMF1, IFNLR1, IL36R, AOC1, AGRN, CLEC12A, ARNT, DECR1, HRG, RNF31, ASGR2, ANGPT1, COLEC12, KLKB1, C1orf56, CD7, SEMA3G, PZP, IL31RA, EPO, BANK1, CA8, IL36G, AKAP12, LILRB4, IL22RA1, VTI1A, TXN, LTO1, REG4, IL5RA, ADD1, SRPK2, RNASE1, PTRHD1, BCL2L15, BTN3A2, LRRN1, LY6D, IL6, AGER, TGFB1, ESR1, RABEP1, S100A13, SERPINA7, BTD, CSNK1D, NRGN, IRAK1, C5, BSG, JCHAIN, LSP1, CASP2, CD160, JUN, LTBR, IL20RA, TPP1, ICAM4, SCRIB, C3, HLA-E, CSF1, TRIM5, IL1RN, CXCL8, NAGA, TNFAIP8, GCHFR, TBC1D5, TNFRSF14, HDAC8, IL11, SERPING1, ITM2A, CSF1R, IL15, APOA2, TNF, CCL11, SPON1, C8B, CXCL1, CPB2, ADGRE2, IL18, DNAJB2, SNCA, UBE2Z, CRELD2, AMN, REPS1, HSD11B1, HIF1A, CEP164, PTPN9, TYRP1, KLRF1, IGFL4, CD36, NFATC1, EGLN1, IL16, CKMT1B, NEDD4L, COL9A1, ATP5IF1, C6orf58, TERF1, LAT, MICB, HEG1, THSD1, TNFSF12, HS6ST2, CLEC3B, IL24, CFHR5, SCG3, APCS, CTRC, CCL4, CAT, DGKA, HSPA1A, NDUFA5, SCGB1A1, CKAP4, SPINK4, FST, CD48, CCL7, DNER, HCLS1, C1S, SKAP2, CRKL, LZTFL1, APOF, IL7, SEMA6C, SSBP1, BTN2A1, HPCAL1, SNX15, BMP10, PTX3, SERPINA6, F12, ANXA1, IL17RB, IDS, ST13, MPIG6B, STX5, PRKG1, RELB, CD6, NCF2, IL1R2, NCK2, FGFR4, CFB, TNFSF11, CGB3, GZMB, CD4, CCL22, SPRED2, FABP9, ADIPOQ, MYOM3, SDK2, ACP1, SAMD9L, CD70, FOLH1, ANXA11, SMPDL3A, ABO, RLN2, MYO9B, LRG1, F10, RNF168, DNAJB6, APOD, TCN1, C1QA, PRSS22, CFD, IL36A, FUOM, SERPINB8, HMCN2, GAD2, ECM1, TOP2B, FOXJ3, SIGLEC1, IL21R, NCLN, F13B, CFP, CNTNAP2, CRLF1, ADAM12, CD200, TNFSF13, RIDA, AMY1C, SFRP4, CTSE, ZNF174, AGRP, HLA-DRA, MAP2K6, TF, ACE, MCEMP1, CRELD1, TLR3, TBCA, FOXO1, IL32, IL20, AMY1B, VEGFA, IKBKG, TNFRSF13B, FGF2, WAS, ARHGAP45, MATN2, SLITRK1, SELPLG, EIF5A, GMPR2, CD5L, DENR, B4GALT1, ALDH3A1, CST7, DNAJA2, PRR5, NFASC, VASP, CCL25, GC, FGF19, ADAMTS1, ITGB6, DAG1, EIF4G1, CSH1, MZB1, APOA1, RGS8, AFAP1, GLOD4, SMOC2, LGALS3BP, CD300A, DNPH1, PSMG4, MTDH, CEACAM21, IL20RB, SIT1, TGFBR1, FGL1, TNFRSF17, CD84, CXCL10, BAG4, FSTL3, IL12RB1, PTP4A3, BMPER, CD83, FGF5, STAT2, TPT1, CFHR4, CD276, SPINT2, SYAP1, C7, FGF12, IL12RB2, IL3RA, IL1B, MILR1, NAGPA, SULT2A1, DCTD, EDAR, MMP1, EDNRB, FLT3LG, PTPN6, IL33, LCAT, SCGN, TRIM21, PSMG3, FCN1, SCGB3A1, STX8, KLRB1, CCNE1, VNN1, PROK1, CLU, UROD, CSF3R, YWHAQ, NCR1, CTBS, ANKMY2, MERTK, FCRL3, IL12B, CSF3, KRT19, DTD1, CD79B, ADAMTS4, FN1, DAPP1, IFNG, NPPC, LAIR1, TRAF3, CD40LG, FGF3, ITGA11, TP53I3, DAAM1, ITGA2, ACHE, GLRX5, C9, DDX39A, FGF16, TTR, CLEC4D, CCL26, CLEC7A, LMOD1, NHLRC3, SLAMF1, SIGLEC10, GHR, CD244, SPRY2, DBH, FGA, IL17D, BCR, RPA2, GAL, CD3G, EIF4E, CLEC4A, GSN, C1RL, ADAM23, AGT, TNFRSF4, MFAP4, HEXIM1, PSTPIP2, IL4, AFM, RNASE6, F11, CFH, ADA, TIPE2, AHSG, CST1, ROBO1, CD58, SELENOP, F2, UNC5D, DEFB103B, SERPINA3, SHBG, MANF, DFFA, CTSO, ANGPTL2, C1QTNF5, PSPN, FGF6, FGF20, TSC1, TLR4, CHRDL1, SERPINI1, CCL23, FIS1, GLI2, MVK, MEGF10, GALNT3, CCL28, ENPP7, ERP29, B2M, GOPC, ZBP1, RNASE4, LTA, LHPP, ENAH, TLR1, APOC1, APOA4, SIRPB1, CD200R1, XIAP, AMOT, TPD52L2, AMY1A, IL10, SIRT1, SERPINA1, SERPINA4, VAMP8, EVI5, CXCL9, FABP1, DDX4, IL10RA, CD226, EP300, DIPK2B, SERPINF1, MICA, ITGA6, GP5, CEMIP2, CR1, CTSC, PRR4, CXCL14, MRPS16, CDON, SERPIND1, ESM1, ACRV1, ARTN, CLSTN2, CLEC4G, ANGPTL4, ACTN4, CXCL6, STX7, MGMT, CFI, ACYP1, WASL, SERPINF2

Column: 41380_2025_3032_MOESM1_ESM.xlsx-ST2-Supplementary_Table2_Blood_pQTLs_that_were_selected_as_genetic_instruments_for_MR_analyses_UKB
Genes (661): MYOM3, C1orf56, VASH1, SERPINA7, NELL2, TRIM5, APOC1, RLN2, NME1, MPIG6B, CD3G, SNX15, AMY1A, ALDH3A1, ITGAL, IL31, NXPH3, DEFB103B, ECM1, SFRP4, SDK2, PF4, STX7, TNFSF13, CD7, IL17RB, PDLIM7, MICB, CLEC4G, LAMP3, CHRDL1, CD40LG, PDGFB, MOCS2, ENAH, COL5A1, TLR4, CASP2, LIFR, THSD1, IL4, CAT, DEFB103A, EPHA1, MYO9B, SERPINA3, CDSN, HRG, CRISP3, IL36G, AMOT, AOC1, PRKG1, CD5L, WAS, MST1, IL1A, IFNLR1, ASGR2, APOD, APOA4, CFP, CKAP4, PENK, NHLRC3, SERPINB8, ANXA1, PER3, LTBR, IL5RA, HGFAC, SERPINI1, VEGFB, ENPP5, BTN2A1, TTR, SERPINA5, PCBD1, F2, SCGB3A2, DAPK2, KDM3A, CRIM1, PDZK1, HPCAL1, CD226, TF, FOXO1, NCR1, FGF5, NFASC, PREB, FGF19, CCL25, IL24, CCN2, COL9A1, RAB6A, C6orf58, POF1B, VAMP8, CLSTN2, DNAJA2, CTSO, GOPC, METAP1D, DAPP1, IL22RA1, CD22, CPB2, SCRIB, GLA, DTD1, B2M, CCL26, KLK7, CXCL14, AKAP12, ORM1, VTI1A, INHBB, DBH, ACHE, LATS1, PPP1R9B, NEDD9, HDAC8, A1BG, CSNK1D, IL18, PDE5A, TP53I3, TGFB1, ICAM4, AHSG, LGALS4, SPINK4, HLA-E, TP53BP1, SRPK2, TPSAB1, MRC1, TNFRSF11A, PTRHD1, CSF3R, MGLL, PTGES2, MARS1, XIAP, NT5C3A, IL12RB2, DNAJB6, GZMA, LRG1, IL1R2, SPON1, BCR, PLAUR, TNFSF10, IL16, PSMG3, FCRL2, TNFRSF14, ERBB3, SERPING1, CHAD, TSC1, SELENOP, FSTL3, NCLN, NTF3, CTRC, BLNK, CD6, RGS8, IL20RA, GSN, ADAMTS1, SMPDL3A, IL1B, VNN1, PARP1, IL1RN, RAB37, PGR, ACP1, IKBKG, DNPH1, CSH1, CEACAM21, GP5, CLIP2, IL3RA, IL13, SCGN, NPHS2, IL12B, NAGA, CD300A, GMPR, KYNU, CXCL1, IL2RB, FIS1, CD48, SLITRK1, PNLIP, CELSR2, ARHGEF12, CCL21, GNPDA2, IL36R, TFF2, NME3, CCL11, CRHBP, PPL, ITGA2, LRIG3, AKR7L, GHR, FKBP1B, LPA, CACYBP, ST13, NECTIN1, SAMD9L, HLA-DRA, BID, TNFSF11, PPM1B, HMCN2, FASLG, MGMT, BANK1, BTN3A2, SERPINA1, NHERF1, LYVE1, ESR1, NUMB, SIGLEC1, AFM, CSF3, FGF12, MMP1, IL4R, ATRN, EDAR, APOF, CD40, ITM2A, RALB, NBN, CRELD2, CFHR2, C9, WFIKKN2, KLRF1, FCRL6, S100A13, TANK, PHYKPL, CRELD1, MERTK, CDON, MEPE, LY6D, MZB1, ACE, TPSG1, IL15RA, ABO, EGLN1, KLRB1, TPP1, GLI2, LCAT, PEPD, HSD11B1, WNT9A, CCL22, SIRPB1, IRAK1, TCN1, C1RL, REPS1, PADI2, ARTN, AGT, LAMA4, CEBPA, APCS, CGB5, FLT3LG, TSPYL1, GIT1, ARNT, YTHDF3, APPL2, GCHFR, LTA, CCL20, ACYP1, LRRN1, LGALS3BP, MAPK9, LSP1, ST8SIA1, F13B, CSF1R, NFATC3, NFATC1, PRKAB1, FGF2, SLAMF1, EDNRB, PSTPIP2, LGALS9, SPART, C5, IL17D, PTPN6, ENPP7, IDS, BCL2L15, PTP4A3, TGFA, ADAM23, SELL, CD200R1, TNFRSF13C, PRSS8, ANGPTL4, PRDX5, SYAP1, JAM3, CLU, SCGB1A1, PRDX2, PRR4, SNCA, HGF, SMOC2, SERPINA4, ADAM12, ALPI, MLN, IL18R1, EVI5, CFHR4, CCL28, IL20RB, DGKZ, CR1, PTH1R, HCLS1, PINLYP, SERPIND1, BCHE, UBXN1, MDH1, COLEC12, NEDD4L, TREM2, ACRV1, ANGPT1, BMPER, IL17C, ADGRD1, KRT19, IL12RB1, CTSC, SPINT2, CD58, CA8, ERMAP, LAIR1, CCL13, WASL, CPOX, CFB, PROK1, CFH, QSOX1, PNPT1, SERPINF1, CXCL8, SAA4, TNFRSF4, AMY1B, HEXIM1, ADA, KLKB1, SEMA6C, CFHR5, CD160, CD70, F2R, VEGFD, OLFM4, SHMT1, AGRN, AMBN, SPRY2, ADGRE2, UROD, PIK3AP1, ARHGAP45, MBL2, FCRL3, PTX3, CFD, CD4, AMN, FUOM, IL10RB, CST7, TGFBR1, FABP9, PLG, MCEMP1, TREML1, DDX4, CD72, NUB1, IL6, GAL, APOA1, AGER, MMP10, PRDX3, FST, CFI, FGL1, PTPRM, LZTFL1, IL2, FGF3, SULT2A1, PLXNA4, CCL7, C1QL2, CTBS, DNAJB2, TBC1D5, CD83, SHBG, OSM, PZP, DBN1, CXCL10, TIMP3, IFNGR1, APOE, SMPD3, EPO, FCN1, EIF4G1, PSIP1, TRAF2, RNASE1, CLEC4A, TNFRSF11B, CXCL9, CNTNAP2, EPHA4, C1R, OSCAR, TBCA, SCGB3A1, CD84, RNASE6, ITIH4, CEMIP2, RAP1A, FGA, ADD1, PALLD, CCL24, DNER, SH2D1A, FN1, MEGF10, CASP9, SIGLEC10, RABGAP1L, IL17F, C1QTNF9, SERPINA6, IL32, PRELP, LY75, PNLIPRP2, RABEP1, IL7, DPP10, MVK, KLRD1, EPCAM, FABP1, CRKL, FXYD5, TXN, TNFAIP8, CCL17, LMOD1, SUMF1, SLAMF7, TNFRSF13B, C3, SPRED2, CKMT1B, CLEC4D, PROS1, CLEC12A, CSF1, LGMN, ANKMY2, ESM1, ANXA11, FGFR4, GC, RIDA, LY9, CXCL3, PON1, C1QTNF5, SEMA3G, B4GALT1, ITGA11, MTDH, CD276, CGB3, CD36, CD200, ICA1, AMY1C, INSR, SPINK2, TNFSF12, PI16, IL17A, SOD3, RELB, TNF, PON3, F12, F10, CKMT1A, TPT1, IL10, CTSE, NAGPA, PAPPA, CLEC3B, GBP2, MICA, DAND5, STX8, PRSS22, LILRB4, UBE2Z, NEXN, TLR1, FOXJ3, CPA4, PKLR, CLEC7A, RNF168, CGB8, C1S, ITGB6, ANGPTL2, ADIPOQ, PLCB1, FOLH1, SCG3, CD79B, BCL2L11, IL31RA, PGLYRP2, SHH, ADAMTS4, ATP5IF1, HEG1, PGF, GLRX5, PTPN9, LAP3, BSG, LHPP, RBPMS, CXCL12, RNASE4, RPA2, SIRT1, TYRP1, PDIA3, NFAT5, FCAR, MFAP4, ADH1B, VASP, CXADR, GIMAP7, GSR, CXCL6, CST1, SERPINF2, EGF, IL10RA, SCRN1, ITGA6, SIT1, CSF2RB, GZMB, STAT2, NPHS1, NUDC, IL11, UNC5D, VEGFA, MATN2, GMPR2, GAPDH, ITIH1, BAG4, C8B, NRTN, SELPLG, PSMG4, ROBO1, CD244, CLEC4C, REG4, HSPA1A, TRAF3, PCDH1, CCNE1, IL36A, SUSD5, TGOLN2, ZBP1, BTD, AFAP1, TOP2B, APOL1, TLR3, IDO1, ISM1, NCF2, DIPK2B, GALNT3, NDUFA5, BMP10, MILR1, C1QA, F11, C7, DDI2

Column: 41380_2025_3032_MOESM1_ESM.xlsx-ST2-Unnamed_12
Genes (659): SMPD3, HLA-DRA, GOPC, FGF5, CD200R1, GAL, CLEC12A, CTSE, FOXO1, CD40LG, SMPDL3A, HEXIM1, ASGR2, CKMT1A, ABO, LTA, NFASC, PSMG3, AFM, GBP2, LZTFL1, IL11, SERPINF1, CD226, LMOD1, C1S, IL3RA, ADAM23, GALNT3, PON3, CLIP2, IL20RA, HCLS1, ATRN, MFAP4, MST1, IL16, GCHFR, ALPI, ARNT, CXCL6, TNFRSF4, SELL, TNFSF11, PALLD, ANXA11, A1BG, CD84, TP53I3, BCHE, YTHDF3, CRELD1, CDON, CASP9, EPCAM, MDH1, MATN2, AGT, TPSG1, WASL, KRT19, CD48, CSF3, PPL, INHBB, CLEC4A, GLRX5, RNASE1, NAGA, CACYBP, NME3, CSNK1D, IL17C, FCRL2, ICAM4, C9, GIMAP7, CFD, SERPIND1, KLKB1, ICA1, DNAJB2, PLAUR, AOC1, CCL11, TSC1, CKMT1B, ANKMY2, IL5RA, FUOM, PRELP, TOP2B, TNFRSF11B, METAP1D, PREB, KDM3A, CFP, GSN, MILR1, PLCB1, DAPP1, TLR3, ISM1, ACRV1, ACE, ITGA2, UROD, HSD11B1, BLNK, C3, PTH1R, IL18R1, FGA, CXCL14, APPL2, LGMN, C1R, REPS1, HMCN2, IL32, NUDC, CFB, FST, RGS8, ALDH3A1, SMOC2, TPP1, SUMF1, RBPMS, CGB5, GLI2, LGALS9, APOF, NEDD4L, LRIG3, OSM, PSTPIP2, CD4, IDO1, TGFBR1, IL17F, DDX4, IL1A, CLEC7A, MYO9B, SERPINA4, CCL26, PTPN9, NCR1, IL17A, F11, AHSG, ARHGEF12, F10, MAPK9, SPRED2, NFATC1, AMOT, SPINK2, TNFSF10, PDIA3, TNFRSF13C, CPOX, CPA4, DEFB103A, LATS1, TBCA, PCBD1, FCRL6, TFF2, PARP1, EDNRB, CSF1, SHBG, S100A13, LIFR, CELSR2, NHLRC3, RNASE6, NFATC3, CD244, CLEC3B, TYRP1, HGFAC, MGLL, GZMA, NUMB, LAMP3, IL2, FXYD5, CXCL3, PLXNA4, NEXN, FKBP1B, RLN2, RAB37, MYOM3, DPP10, ADAMTS4, SCG3, TP53BP1, AGER, IFNLR1, FLT3LG, PROS1, PER3, TREML1, ESR1, CFHR4, C7, AKAP12, ITGAL, OLFM4, ITGA6, PAXX, STAT2, HSPA1A, NHERF1, RAP1A, PIK3AP1, NECTIN1, BCR, IL12B, CLU, PHYKPL, NELL2, CSF3R, C1orf56, PNPT1, IL20RB, SPON1, IL1B, SAA4, SERPINA1, NME1, SNCA, CRIM1, IL31RA, GC, CCNE1, THSD1, SIT1, NAGPA, SCGB3A1, CRHBP, SERPINA5, TCN1, SIGLEC1, RABEP1, APOC1, NCF2, CD300A, C1QA, KLRB1, UBE2Z, CRISP3, PAPPA, GMPR, CD40, CTRC, LGALS3BP, TRAF2, LAIR1, STX8, CFI, MBL2, SPART, APOE, CD83, ATP5IF1, SCGB3A2, CDSN, CXCL9, DTD1, TF, UBXN1, IL36G, CCL28, SDK2, CCN2, NBN, IL12RB1, TANK, NTF3, VASP, IFNGR1, DEFB103B, CCL17, TLR4, HDAC8, TGOLN2, MMP10, FOXJ3, PKLR, AMY1B, PTGES2, PRSS8, IL7, DDI2, ROBO1, CD276, TTR, F13B, COLEC12, PI16, KLRF1, PADI2, NPHS2, GLA, ORM1, PON1, LRRN1, HLA-E, SOD3, FASLG, PENK, DNAJA2, IL1R2, TREM2, PNLIP, CSF2RB, PRR4, FSTL3, PSMG4, PCDH1, IL2RB, CRKL, SERPINA7, EGLN1, AMY1A, MRC1, CEACAM21, VEGFB, CCL7, CXCL12, KYNU, CASP2, PGF, ADH1B, ITGB6, INSR, FABP9, ITM2A, CCL22, POF1B, IL12RB2, DNPH1, HGF, HEG1, TNFSF12, CCL24, ITIH1, APOA4, STX7, APOD, CRELD2, ST8SIA1, SIGLEC10, IL24, RAB6A, EGF, C1QL2, LRG1, CHAD, ADD1, DAND5, PTPN6, IL17D, CCL21, FABP1, CFHR5, MICA, PRKAB1, PPP1R9B, CLEC4D, AMN, ADGRE2, IL36A, FGF19, NDUFA5, KLK7, BTN2A1, SEMA6C, SRPK2, AGRN, SERPING1, RABGAP1L, PRDX3, TPSAB1, BCL2L11, VNN1, CPB2, MZB1, JAM3, SPINK4, SERPINA6, XIAP, C6orf58, SLAMF7, IL10RB, APOL1, CFHR2, ITGA11, LAMA4, DNER, DAPK2, AMBN, MGMT, IL18, MOCS2, CHRDL1, PDLIM7, IL36R, SELPLG, LY9, FGF3, PSIP1, CSF1R, ARTN, CD160, QSOX1, CLEC4C, TBC1D5, IL10, TNFRSF14, CST7, PPM1B, SLITRK1, MEPE, RNASE4, TGFA, MERTK, SCRIB, ENAH, DBH, ERBB3, WAS, FN1, TNFRSF11A, NRTN, TSPYL1, KLRD1, DBN1, IL10RA, IL13, CXCL8, CGB8, PDZK1, LCAT, CD7, CLSTN2, PTP4A3, BCL2L15, PF4, CD58, LSP1, SPRY2, DGKZ, LPA, CD36, PTX3, CEMIP2, GNPDA2, SCRN1, APCS, VASH1, LYVE1, DIPK2B, CSH1, LHPP, CLEC4G, SERPINA3, TNF, ACP1, TRIM5, BSG, CXCL10, PDE5A, CA8, ACHE, MPIG6B, IRAK1, IDS, BMPER, CAT, FCAR, SCGB1A1, LGALS4, FCRL3, NT5C3A, PTPRM, FGFR4, TIMP3, SIRT1, FOLH1, NUB1, CD3G, IL17RB, HPCAL1, PEPD, PNLIPRP2, F2R, RALB, APOA1, FGF2, EIF4G1, CKAP4, PTRHD1, GP5, ARHGAP45, MEGF10, RPA2, IL15RA, PGLYRP2, SHH, SH2D1A, ERMAP, PLG, IL4R, ENPP7, TNFAIP8, SCGN, TNFSF13, REG4, B4GALT1, VAMP8, MTDH, WFIKKN2, GMPR2, LY75, SEMA3G, FGF12, IL22RA1, MICB, CST1, DNAJB6, RNF168, BTD, LAP3, ANGPTL2, ANXA1, SERPINI1, SERPINB8, CTSO, CD5L, BANK1, TGFB1, WNT9A, CTBS, ST13, CD6, C1QTNF5, CD22, AKR7L, SYAP1, NCLN, LTBR, PRDX5, B2M, RELB, BAG4, C5, SERPINF2, COL5A1, ITIH4, OSCAR, GZMB, SLAMF1, GSR, SIRPB1, EPO, BMP10, SELENOP, C1QTNF9, LY6D, ENPP5, CCL13, ANGPT1, PRDX2, MVK, ECM1, AMY1C, EPHA4, ESM1, EVI5, F2, SULT2A1, PRKG1, ADAM12, CXCL1, CTSC, FCN1, PGR, SUSD5, CR1, ZBP1, F12, RIDA, CD200, ADIPOQ, CCL25, SPINT2, BID, PINLYP, C8B, EDAR, CD70, IL6, MLN, PDGFB, CFH, FIS1, NPHS1, AFAP1, IL1RN, CD72, SAMD9L, UNC5D, VEGFA, ADGRD1, ANGPTL4, COL9A1, CCL20, TRAF3, NXPH3, MCEMP1, EPHA1, VEGFD, LILRB4, HRG, ACYP1, TLR1, VTI1A, SFRP4, CD79B, PZP, TNFRSF13B, CEBPA, TXN, PRSS22, TPT1, C1RL, SNX15, FGL1, ADAMTS1, BTN3A2, CNTNAP2, IL31, ADA, NFAT5, CXADR, GIT1, MMP1, IL4, GAPDH, NEDD9, SHMT1, PROK1, GHR

Column: 41380_2025_3032_MOESM1_ESM.xlsx-ST3-Supplementary_Table3_Blood_eQTLs_that_were_selected_as_genetic_instruments_for_MR_analyses_eQTLGEN
Genes (497): BID, CRKL, CSF2RB, TNFRSF14, UBXN1, SELL, CD4, SLAMF7, GNPDA2, CCNE1, CPOX, POLR2A, MCEMP1, LZTFL1, SPINT2, IL20RB, KLKB1, PARP1, BTD, IL32, GLOD4, CLEC3B, TNFRSF17, GIT1, MAP2K6, TANK, PZP, TPSAB1, APPL2, SERPINF2, FGFR4, CKAP4, SRPK2, INSR, ORM1, PER3, CR1, TGFBR1, CD3G, ESR1, PDGFB, HLA-E, BAG4, CD48, IL17RB, SCGB3A2, PADI2, CSF1, MANF, ACP1, IFNLR1, TGOLN2, DECR1, CXCL1, EVI5, CCN2, ADGRD1, TF, B4GALT1, CLEC4G, CD200R1, HEXIM1, LAIR1, PIK3AP1, CRIM1, SIGLEC1, OLFM4, CASP2, CD200, YY1, GALNT3, IDO1, EIF4E, REG4, SCRN1, NBN, PRKG1, ZBP1, SLAMF1, RPA2, LTA, CTSE, TNFSF12, TBC1D5, MKI67, FOXO1, GAPDH, BCR, SIRT1, VEGFA, CCL25, PSTPIP2, CD226, TREML1, CSNK1D, PDE5A, NFATC3, NEDD4L, RNASE6, CD22, MST1, TPP1, HLA-DRA, SNX15, ADA, DAAM1, CFD, TRAF3, LGALS9, LMOD1, PRDX3, PRR4, CRISP3, GSR, EIF5A, IL31RA, AGRN, MMP1, NME1, NT5C3A, PROS1, STAT2, CEBPA, CRELD2, RIDA, FCRL2, SERPING1, BCL2L15, TP53I3, KLRF1, C5, FASLG, INHBB, OSCAR, PDIA3, IL15, CDON, LCAT, TERF1, RAB6A, DNPH1, CLEC7A, LTBR, SUMF1, SIRPB1, HSPA1A, MPIG6B, MOCS2, MICB, SERPINC1, PLA2G4A, LILRB4, SERPINF1, FUOM, TNFAIP8, NELL2, IL21R, FKBP1B, STX5, TLR4, RNF168, NUDC, IL10, OSM, CXCL6, DAG1, TNFSF13, GMPR, TSPYL1, C1QA, ERBB3, CD160, TNFRSF11A, GPI, NUMB, CD36, WAS, IL12RB1, TNFSF10, ITGA2, RAP1A, GIMAP7, STX7, NME3, PHYKPL, ADGRE2, KDM3A, ATRN, ROBO1, CA8, TXN, CEACAM21, ACHE, PEPD, PSIP1, IL18, IRAK4, ARHGAP45, FST, NAGA, CACYBP, PRDX2, BSG, VEGFB, MYO9B, MDH1, CTBS, TIMP3, ADAMTS4, NFATC1, IL1R2, CNTNAP2, PCDH1, SMPD3, MZB1, PSMG3, STX8, SCRIB, THSD1, CRELD1, PF4, TPD52L2, CXCL9, IL6, ATP5IF1, LGALS3BP, TLR3, AXIN1, IL12RB2, MERTK, SELENOP, IL15RA, FCAR, CLEC4A, CCL28, IL4R, AKAP12, MATN2, IL18R1, EGLN1, UROD, TNFRSF13C, ST8SIA1, RNASE1, DBH, TP53BP1, BNIP3L, CD58, TGFA, PRR5, NRGN, CEMIP2, CD84, PLXNA4, GMPR2, ARNT, VTI1A, LGALS4, GLRX5, CXCL8, DBNL, PPM1B, COLEC12, TNFRSF4, PTPN9, F2R, DFFA, FIS1, CEP164, SERPINB8, SERPINI1, ACYP1, NCK2, PI16, VASP, BLNK, CD83, JUN, FCRL3, CLEC12A, CTRC, ADAMTS1, GZMB, PTP4A3, FCN1, ACE, ASGR2, NAGPA, RELB, IL10RB, VASH1, PNPT1, EGF, SIGLEC10, F10, ACTN4, IL1RN, CSF1R, DDI2, ENPP5, KLRB1, MXRA8, IL24, AMN, KLRD1, CD70, CD79B, PPBP, TBCA, MRPS16, ARHGEF12, NFAT5, PDLIM7, IL7, LAP3, ITGA6, PTGES2, PRKCQ, ESM1, ABO, LAMP3, ERMAP, PINLYP, CD72, CD40LG, LYVE1, ITIH4, BTN2A1, EPHA4, CTSO, PTPRM, MAPK9, RABGAP1L, SPRED2, IL4, LRRN1, CLU, CST7, BABAM1, SPRY2, EPHA1, FGF2, RABEP1, ANGPT1, IL17D, C1RL, LY75, APOA2, CD6, CD40, MGMT, FLT3LG, WASL, DCTD, GSN, TRIM5, TRIM21, PIKFYVE, NCF2, JAM3, ST13, ERP29, FSTL3, F12, PLCB1, HIF1A, BCL2L11, ANKMY2, FXYD5, SKAP2, QSOX1, HCLS1, RLN2, ADAM23, ADAM12, SERPINA1, SDK2, CD7, GIPR, AGER, CTSC, PPL, AGRP, SHMT1, PRSS22, MVK, DAPP1, HEG1, IFNGR1, CLEC4C, LGMN, TNF, PSPN, COL5A1, AFAP1, CFH, S100A13, CAT, HPCAL1, HGF, DTD1, DNAJA2, NECTIN1, ANXA11, SPART, ADD1, NUB1, PALLD, ICA1, KYNU, BACH1, APOD, REPS1, LHPP, NCLN, LRG1, C3, TSC1, GBP2, MTDH, B2M, SELPLG, CFP, PGLYRP2, TCN1, SAMD9L, EIF4G1, DENR, GP5, CLEC4D, ISM1, ANXA1, IL10RA, LY9, DNAJB2, IFNG, DGKZ, TLR1, PSMG4, BTN3A2, MARS1, NCR1, RICTOR, FCRL6, GCHFR, DAPK2, NHLRC3, PCBD1, ECM1, SEMA6C, TIPE2, YTHDF3, YWHAQ, LSP1, PGF, METAP1D, TOP2B, IL1B, CD244, TRAF2, PTX3, CSF3R, SCGB3A1, ITGAL, AOC1, SPINK2, FN1, RAB37, UBE2Z, CLIP2, EDAR, DBN1, SNCA, GZMA, CD300A, NEXN, DNAJB6, VNN1, LTO1, CELSR2, CASP9, NEDD9, MGLL, PRKAB1, VAMP8, APOL1, FOXJ3, SMPDL3A, RALB, PLAUR, CXCL10, RBPMS, NDUFA5, IL16, PRDX5, PREB, EP300
